Gene lists read by software from the paper's tables and supplementary files (Rummagene). Names were converted to human gene symbols, whatever the organism studied; row order is not kept.

Genes (150): LTBP2, PON2, GDF15, PTPRZ1, ERBB4, MARCO, DES, PLAAT4, CFTR, MRC1, WIF1, FOS, GPNMB, CAV2, ETV4, SFTPC, CXCL9, APOE, MFAP4, CANT1, VSIG4, CAV1, COL1A1, MS4A7, SLC5A8, IL7R, CNN1, CCN2, VSIG1, LMOD1, SCGB1A1, TMEM106B, SCGB3A1, DUSP1, CTHRC1, MZB1, PIM2, SOX9, TIMP3, OLR1, ACTA2, ANXA10, MMP7, APOC2, MSLN, CLU, MMP1, GADD45A, PRUNE2, VWF, TESC, PRELP, COL17A1, DMBT1, SULF1, CAVIN2, AQP4, CD68, SHISA2, ACTG2, COL10A1, JCHAIN, THBS2, TFPI2, MCAM, SMURF2, ENPP2, AGR2, TCN1, DUSP6, CHIT1, PPP1R1B, LCN2, DCN, CMBL, C7, IGFBP3, MDFIC, CYBB, XPR1, ACP5, PLA2G7, LDHB, AHR, MMP2, SLC11A1, CXCL17, SLC26A9, FTL, ADAMTS1, COL3A1, DSP, LYZ, FGB, C1QA, COL14A1, TNXB, SCGB3A2, CCL19, SPP1, CP, TSPAN8, SPARCL1, BCAT1, MMP11, LGALS4, PTGDS, SUCNR1, CCL20, MYH11, TPM2, SDK2, LRIG3, HOXD1, SFRP4, ERVMER34-1, NCF2, RGCC, COL1A2, SCIN, CTSS, IFI30, VCAN, BPIFB1, INMT, COL5A1, RTKN2, DYNC2H1, C1QB, AGER, UBD, TAGLN, JUNB, APOC1, MYL9, FBLN1, CEACAM5, CTSD, MYLK, NME2, SFTPA1, CLDN5, GPX3, LTF, NECTIN3, FCER1G, FGG, CTNND2, FOSB, LIPA
Column: Table1.xlsx-TableS3-Supplementary_Table_S4_Top_20_differential_gene_expression_of_each_cluster_of_P5; Table1.xlsx-TableS3-Unnamed_1

Paper: PMC12408323
